Gene lists read by software from the paper's tables and supplementary files (Rummagene). Names were converted to human gene symbols, whatever the organism studied; row order is not kept.

Genes (16): ADRA2B, ATAD3A, CACNA1A, CASR, CHRNA2, CHRNA4, DEPDC5, GOSR2, GRIN2B, IRF2BPL, KDM6A, LMNB2, MFSD2A, SETD1A, SLC12A5, SPTAN1
Column: Table4.XLSX-Family_2-Unnamed_1
Caption: Click here for additional data file

Genes (7): ALG13, ATP1A3, CNTN2, ITPA, KCNT1, MTOR, SZT2
Column: Table3.XLSX-Family_1-Unnamed_1
Caption: Click here for additional data file

Paper: PMC9852884
